Paper: PMC11058726
Source: Rummagene, which extracts columns of genes from supplementary tables. Genes are given as human symbols even where the study used another organism, and not in the table's order.

Column: mmc2.docx-1-Supplementary_Table_2_Changes_in_cytokine_responses_to_control_Nil_iVero_after_1_dose_of_ChAdOx1-S_V1-V0_in_paired_samples_5; mmc2.docx-1-Supplementary_Table_3_Changes_in_cytokine_responses_to_control_Nil_iVero_after_2_doses_of_BNT162b2_V2-V0_in_paired_samples_5; mmc2.docx-2-Supplementary_Table_4a_Changes_in_cytokine_stimulation_effect_stimulant-control_after_1_dose_of_ChAdOx1-S_V1-V0_in_paired_samples_6; mmc2.docx-2-Unnamed_7; mmc2.docx-2-Supplementary_Table_5a_Changes_in_cytokine_stimulation_effect_stimulant-control_after_2_doses_of_BNT162b2_V2-V0_in_paired_samples_5
Genes (25): CCL2, CCL27, CCL5, CCL7, CXCL10, CXCL9, HGF, IL10, IL13, IL15, IL17A, IL18, IL2, IL3, IL4, IL5, IL6, IL6R, IL7, IL9, KITLG, LIF, MIF, TNFSF10, VEGFA
